Paper: PMC8518481
Gene lists read by software from the paper's tables and supplementary files (Rummagene). Names were converted to human gene symbols, whatever the organism studied; row order is not kept.

Column: ijgm-14-6549.nxml--BottleNeck
Caption: this research and the top 10 genes selected by each classification methods are listed **Table 1**  The Top 10 Hub Genes Rank in cytoHubbaPLEKSYKRAC2SELLTLR2ITGAXTLR8MNDASTAT1CD53
Genes (10): CCR5, IKZF1, ITGAX, MNDA, PTAFR, RAC2, SELL, STAT1, SYK, TLR8

Column: ijgm-14-6549.nxml--Closeness; ijgm-14-6549.nxml--MNC
Caption: this research and the top 10 genes selected by each classification methods are listed **Table 1**  The Top 10 Hub Genes Rank in cytoHubbaPLEKSYKRAC2SELLTLR2ITGAXTLR8MNDASTAT1CD53
Genes (10): CCR5, CD53, FGR, ITGAX, PLEK, RAC2, SELL, SYK, TLR2, TLR8

Column: ijgm-14-6549.nxml--Radiality
Caption: this research and the top 10 genes selected by each classification methods are listed **Table 1**  The Top 10 Hub Genes Rank in cytoHubbaPLEKSYKRAC2SELLTLR2ITGAXTLR8MNDASTAT1CD53
Genes (10): CD53, FGR, ITGAX, LCK, PLEK, RAC2, SELL, SYK, TLR2, TLR8

Column: ijgm-14-6549.nxml--Stress
Caption: this research and the top 10 genes selected by each classification methods are listed **Table 1**  The Top 10 Hub Genes Rank in cytoHubbaPLEKSYKRAC2SELLTLR2ITGAXTLR8MNDASTAT1CD53
Genes (10): CD53, ITGAX, MNDA, PLEK, RAC2, SELL, STAT1, SYK, TLR2, TLR8
